Gene lists read by software from the paper's tables and supplementary files (Rummagene). Names were converted to human gene symbols, whatever the organism studied; row order is not kept.

Genes (125): PAX5, SRSF2, ELANE, PIK3R1, NSD2, CD79A, MYC, KMT2C, EPOR, IL7R, NT5C2, CSF3R, USH2A, RAD21, CREBBP, TET2, FAT1, CEBPA, DNMT3A, PTEN, SH2B3, NRAS, PRPF8, DKC1, ALK, DNM2, BCOR, MAP2K1, KMT2A, CDKN2A, STAT3, CALR, BCL2, RPL10, FOXO1, EZH2, IKZF1, BCL11B, CUX1, JAK2, B2M, SPI1, GATA2, ABL1, PDGFRB, PLCG2, CRLF2, CCND3, ASXL2, BMP7, DHX30, DIS3, STAT5B, TNFRSF14, IDH2, PDGFRA, ASXL1, FLT3, KDM6A, CBL, GNAS, TENT5C, STAG2, SMC1A, NOTCH1, MPL, ID3, TERT, MYD88, KRAS, KIT, CTNNB1, ATM, SRCAP, GATA3, SETD2, PRPS1, KMT2D, TNFAIP3, PTPN11, BRAF, BIRC3, HAX1, PPM1D, GATA1, NR3C1, SF3B1, JAK1, TPMT, TP53, RUNX1, MSH6, NPM1, IDH1, RB1, FBXW7, GFI1, DHX15, ETV6, CTCF, PHF6, ZRSR2, CDKN1B, BCL6, ATRX, BTK, DDX41, NF1, MED12, PIGA, BCORL1, SMC3, ETNK1, USP7, KDM5C, JAK3, SRP72, SOS1, ANKRD26, SETBP1, BLM, EP300, ARID1B, WT1, U2AF1
Column: 40001_2025_3467_MOESM1_ESM.docx-0-Gene

Genes (75): ANKRD26, BCL2, CBL, USP7, ABL1, MYD88, NSD2, ATRX, FAT1, ETV6, MED12, CTCF, SPI1, SMC3, PIK3R1, SF3B1, BRAF, EP300, TP53, IKZF1, GNAS, STAG2, CEBPA, KDM6A, MYC, BCORL1, JAK2, NR3C1, JAK1, CDKN2A, IDH2, U2AF1, IDH1, FLT3, KMT2D, JAK3, TPMT, PAX5, SETD2, EZH2, CSF3R, ASXL1, EPOR, PTEN, DHX30, KRAS, GATA3, ATM, IL7R, CUX1, CCND3, RPL10, SH2B3, MSH6, PIGA, CALR, SOS1, NF1, ARID1B, PTPN11, CREBBP, BLM, USH2A, NRAS, KMT2C, KDM5C, ID3, NOTCH1, DIS3, FOXO1, PHF6, TNFAIP3, FBXW7, RUNX1, DNMT3A
Column: 40001_2025_3467_MOESM4_ESM.docx-0-Variable

Paper: PMC12681128
